Gene lists read by software from the paper's tables and supplementary files (Rummagene). Names were converted to human gene symbols, whatever the organism studied; row order is not kept.

Genes (23): CCR6, CD14, CD163, CD200R1, CD27, CD33, CD4, CD68, CD69, CD8A, CTLA4, EGFR, FUT4, HAVCR2, IL15RA, IL7R, MME, NCAM1, PTPRC, SELL, TIGIT, TNFRSF9, TNFSF10
Column: ccr-24-1991_supplementary_table_3_suppst3.docx-0-Antigen

Paper: PMC11964176
